Gene lists read by software from the paper's tables and supplementary files (Rummagene). Names were converted to human gene symbols, whatever the organism studied; row order is not kept.

Genes (1072): ABCC6 ABCD4 ABCG1 ABL1 ACBD3 ACER1 ACER3 ACSL3 ACSL5 ADAMTSL1 ADIPOQ AGPAT1 AGPAT2 AGR2 AGR3 AHCYL1 AIFM1 AIMP1 AKAP6 AKT1 ALDH3A2 ALG1 ALG11 ALG13 ALG14 ALG2 ALG5 ALG6 AMFR ANK1 ANK2 ANKRD13C ANKS4B ANP32A ANTXR2 APOB APOE APP AQP11 ARCN1 ARF4 ARFGAP2 ARL6IP1 ARL6IP5 ARSA ARSH ARV1 ASPH ATF3 ATF4 ATF6 ATF6B ATG14 ATG2A ATG2B ATG9A ATL1 ATL2 ATL3 ATP11C ATP13A1 ATP2A1 ATP2A2 ATP2A3 ATP2C1 ATP2C2 ATP7A ATP8B1 AUP1 B2M B3GLCT BACE1 BAG6 BAK1 BAX BBC3 BCAP29 BCAP31 BCL10 BCL2 BCL2L1 BCL2L10 BCL2L11 BECN1 BET1 BFAR BIK BNIP1 BOK BRSK2 BSCL2 BSG BTF3 BTRC C18orf32 C1R C1RL C1S C2CD2L C3orf52 CACNA1S CALHM1 CALM1 CALR CALR3 CALU CAMK2G CAMLG CANT1 CANX CAPN2 CAPN3 CASP12 CASP2 CASP3 CASP4 CASP7 CASP8 CASP9 CASQ1 CASQ2 CASR CAST CAV1 CBY1 CCDC107 CCDC47 CCDC88B CCL2 CD1D CD4 CD74 CDC50A CDC50B CDH1 CDIPT CDK1 CDK5RAP3 CDKAL1 CDKN3 CDNF CEBPB CEMIP CERCAM CERS2 CERS4 CERS6 CERT1 CES1 CFTR CGRRF1 CHERP CHP1 CISD2 CKAP4 CLCC1 CLGN CLN3 CLN5 CLN6 CLN8 CLPTM1 CLPTM1L CLU CNEP1R1 CNIH1 CNIH4 CNPY2 CNPY3 COL2A1 COL7A1 COLGALT1 COMP COPA COPB1 COPB2 COPE COPG1 COPG2 CORO1C CPQ CRAT CREB3 CREB3L1 CREB3L2 CREB3L3 CREB3L4 CREBRF CRELD2 CRYAB CRYZL2P-SEC16B CTAGE1 CTAGE15 CTAGE4 CTAGE6 CTAGE8 CTAGE9 CTDNEP1 CTSW CXCL8 CYB561D2 CYB5A CYB5R3 CYB5R4 CYBB CYCS CYP17A1 CYP19A1 CYP1A1 CYP1A2 CYP1B1 CYP2B6 CYP2C19 CYP2C9 CYP2E1 CYP3A4 CYP46A1 CYP4F2 CYP51A1 DAB2IP DAD1 DCSTAMP DDHD1 DDHD2 DDIT3 DDOST DDRGK1 DDX3X DEGS1 DERL1 DERL2 DERL3 DGAT1 DGAT2 DHCR24 DHCR7 DHDDS DHRS7 DIPK1A DIPK1B DIPK1C DLG1 DMPK DNAH8 DNAJB11 DNAJB12 DNAJB14 DNAJB2 DNAJB9 DNAJC10 DNAJC14 DNAJC3 DNM1L DOLK DPAGT1 DPM1 DPM2 DPM3 DST DUOXA1 DUOXA2 DYSF EBP ECPAS EDEM1 EDEM2 EDEM3 EEF2KMT EGF EGFR EIF2AK2 EIF2AK3 EIF2AK4 EIF2S1 EIF4G1 ELOVL1 ELOVL2 ELOVL3 ELOVL4 ELOVL5 ELOVL7 EMC1 EMC10 EMC2 EMC3 EMC4 EMC6 EMC7 EMC8 EMC9 EMD ENTPD5 EOGT EPHX1 EPM2A ERAP1 ERAP2 ERGIC1 ERGIC2 ERGIC3 ERLEC1 ERLIN1 ERLIN2 ERMARD ERMP1 ERN1 ERN2 ERO1A ERO1B ERP27 ERP29 ERP44 ESYT1 ESYT2 ESYT3 EXT1 EXTL2 F10 FAF2 FAM20C FATE1 FBXO6 FGFR3 FGFR4 FICD FITM2 FKBP10 FKBP14 FKBP1B FKBP2 FKBP7 FKBP8 FKBP9 FKRP FLT3 FN1 FOS FOXRED2 FURIN G6PC1 G6PC2 G6PC3 GABARAP GABARAPL1 GABARAPL2 GANAB GAPDH GATA1 GBA1 GBA2 GBF1 GET1 GET3 GET4 GGCX GJA1 GLUD1 GNPTAB GOLGA2 GOLGB1 GOLPH3 GOLT1A GORASP1 GORASP2 GOSR1 GOSR2 GPAA1 GPAT3 GPER1 GPR37 GPX7 GPX8 GRAMD1A GRAMD1B GRAMD1C GRAMD2A GRIA1 GRINA GSG1 GSK3B H6PD HACD1 HACD2 HACD3 HACD4 HACL2 HAX1 HERPUD1 HERPUD2 HEXA HHAT HLA-A HLA-B HLA-C HLA-DRA HLA-DRB1 HLA-G HM13 HMGB1 HMGCLL1 HMGCR HMOX1 HRC HSD11B1 HSD17B10 HSD17B12 HSD17B2 HSP90AA1 HSP90AB1 HSP90B1 HSPA1A HSPA4 HSPA5 HSPA8 HSPA9 HSPD1 HTRA2 HTT HYOU1 ICMT IER3IP1 IFNG IHH IKBIP IL15RA IL1B IL24 INPP5K INS INSIG1 INSIG2 INSR IRAG1 IRAG2 ITPR1 ITPR2 ITPR3 JAGN1 JKAMP JMJD8 JPH1 JPH2 JPH3 JPH4 JSRP1 JUN KCNH2 KCNIP3 KCNIP4 KDELR1 KDELR2 KDELR3 KDR KDSR KIF1C KLHL14 KPNA2 KPNB1 KRTCAP2 KSR1 KTN1 LACC1 LAMA2 LBR LCLAT1 LDAF1 LDLR LGALS1 LGALS3 LGI4 LMAN1 LMAN1L LMAN2 LMAN2L LMBRD1 LMF1 LMF2 LMNA LNPEP LNPK LPCAT1 LPCAT2 LPCAT3 LPGAT1 LPIN1 LPIN2 LPL LRAT LRIT3 LRP6 LRPAP1 LRRC59 LRRK2 LSG1 LYNX1 M6PR MACO1 MAL MAN1A1 MAN1B1 MANF MAP1LC3A MAP1LC3B MAP3K5 MAPK1 MAPK3 MAPK8 MAPT MARCHF5 MARCHF6 MATN3 MBOAT4 MBTPS1 MBTPS2 MCFD2 MCL1 MFN2 MGAT2 MGAT4D MGST1 MIA2 MIA3 MLANA MLEC MMGT1 MMP24-AS1-EDEM2 MOGAT2 MOGS MOSPD2 MOXD1 MPDU1 MPIG6B MPPE1 MR1 MRLN MSRB3 MTDH MTOR MTTP MX1 MYDGF MYOC MYRF MZB1 NACA NAPA NAT8 NBAS NCK1 NCK2 NCLN NCSTN NEU4 NFE2L1 NFE2L2 NGLY1 NHLRC1 NLRP3 NOMO1 NOMO2 NOMO3 NOTCH1 NOTCH2 NOTCH3 NOX4 NPC1 NPHS2 NPLOC4 NR1H2 NRBP1 NSDHL NSF NSFL1C NSG1 NUPR1 NUS1 ORAI1 ORMDL1 ORMDL2 ORMDL3 OS9 OSBP OSBPL3 OSBPL5 OSBPL8 OST4 OSTC OTOF OTULINL P3H1 P3H4 P4HB P4HTM PACS2 PARK7 PARP1 PARP16 PCK1 PCSK6 PCSK9 PDCD6 PDIA2 PDIA3 PDIA4 PDIA5 PDIA6 PDILT PDZD8 PEF1 PEMT PEX16 PEX3 PGAP1 PGAP3 PGRMC1 PHTF1 PIEZO1 PIGB PIGBOS1 PIGC PIGH PIGK PIGL PIGM PIGN PIGS PIGT PIGW PIK3C3 PIK3R1 PITPNB PITPNM1 PKD1 PKD2 PKM PKMYT1 PLA2G4C PLD3 PLEKHF2 PLN PLOD1 PLOD2 PLOD3 PLP1 PLP2 PLPP3 PLPP7 PMEL PML PMM2 PNPLA6 POFUT1 POFUT3 POGLUT1 POGLUT2 POMGNT2 POMP POMT1 POMT2 POP1 POR PORCN PPARG PPIB PPM1L PPP1CA PPP1R15A PPP1R3A PRDX4 PREB PRKCSH PRKN PRNP PROC PSEN1 PSEN2 PSENEN PSMD2 PSMG1 PTDSS1 PTGIS PTGS1 PTGS2 PTP4A1 PTPN1 PTPN2 QRICH1 RAB10 RAB18 RAB1A RAB1B RAB2A RAB6A RAP1GDS1 RASGRF2 RCN1 RCN2 RCN3 RDH16 REEP1 REEP2 REEP3 REEP4 REEP5 REEP6 RER1 RETREG1 RETREG2 RETREG3 RFT1 RHBDD1 RHBDF1 RIC3 RINT1 RMP64 RNF103 RNF139 RNF145 RNF170 RNF183 RNF185 RNF186 RNF19B RNF5 RNFT1 RPL18 RPL27 RPL5 RPL6 RPN1 RPN2 RPS26 RPS27A RRBP1 RSAD2 RTN1 RTN2 RTN3 RTN4 RYR1 RYR2 RYR3 S100A1 SACM1L SAMD8 SAR1A SAR1B SARAF SCAMP5 SCAP SCAPER SCD SCD5 SCFD1 SCG5 SCP2 SCYL1 SDCBP SDF2L1 SEC11A SEC11C SEC13 SEC16A SEC16B SEC22A SEC22B SEC22C SEC23A SEC23B SEC23IP SEC24A SEC24B SEC24C SEC24D SEC31A SEC31B SEC61A1 SEC61A2 SEC61B SEC61G SEC62 SEC63 SEL1L SELENOF SELENOK SELENON SELENOS SERINC1 SERP1 SERP2 SERPINA1 SERPINA2 SERPINH1 SESN2 SET SEZ6L SFTPC SGK1 SGPL1 SGPP1 SGPP2 SGTA SHH SHISA2 SHISA5 SI SIGMAR1 SIL1 SIRT1 SLC27A2 SLC27A5 SLC28A3 SLC30A5 SLC30A9 SLC35B1 SLC35D1 SLC35D3 SLC37A1 SLC37A2 SLC37A4 SLC39A14 SLC39A7 SLC8A1 SLC8A3 SLN SMIM14 SMPD4 SNCA SOAT1 SOAT2 SOD1 SORL1 SORT1 SPAST SPCS1 SPCS2 SPCS3 SPPL2C SPPL3 SPTLC1 SQSTM1 SREBF1 SREBF2 SRI SRL SRP14 SRP19 SRP54 SRP68 SRP72 SRP9 SRPRA SRPRB SSR1 SSR2 SSR3 SSR4 STARD3 STARD3NL STAT3 STAU1 STBD1 STEEP1 STIM1 STIM2 STIMATE STING1 STRIT1 STS STT3A STT3B STUB1 STX17 STX18 STX5 SUCO SUMF1 SUMF2 SURF4 SVIP SYNCRIP SYVN1 TAP1 TAP2 TAPBP TAPBPL TARDBP TBL2 TBXAS1 TECR TESPA1 TEX2 TEX261 TEX264 TF TFG TG TGFB1 TGM2 THBS1 TICAM2 TLR3 TLR4 TLR9 TM4SF20 TM6SF2 TM7SF2 TMBIM6 TMC6 TMC8 TMCC1 TMCC2 TMCC3 TMCO1 TMED1 TMED10 TMED2 TMED3 TMED4 TMED5 TMED6 TMED7 TMED9 TMEM100 TMEM106C TMEM109 TMEM115 TMEM117 TMEM129 TMEM147 TMEM170A TMEM201 TMEM203 TMEM208 TMEM214 TMEM258 TMEM259 TMEM33 TMEM38B TMEM41B TMEM43 TMEM67 TMEM97 TMTC1 TMTC2 TMTC3 TMX1 TMX2 TMX3 TNF TNFRSF10B TOR1A TOR1AIP2 TOR1B TOR3A TP53 TRA TRAF2 TRAM1 TRAM1L1 TRAM2 TRAPPC1 TRAPPC10 TRAPPC11 TRAPPC12 TRAPPC2 TRAPPC2B TRAPPC2L TRAPPC3 TRAPPC3L TRAPPC4 TRAPPC5 TRAPPC6A TRAPPC6B TRAPPC9 TRDN TREX1 TRIB3 TRIM13 TRIM32 TRIP11 TRIQK TRPM8 TRPV4 TTF2 TTR TUSC3 TXN TXNDC12 TXNDC16 TXNDC5 TXNIP TYR UBA5 UBA52 UBAC2 UBB UBC UBE2G2 UBE2J1 UBE2J2 UBE2K UBL4A UBQLN1 UBQLN2 UBQLN4 UBXN1 UBXN2B UBXN4 UBXN8 UCHL1 UFC1 UFD1 UFL1 UFM1 UGGT1 UGGT2 UGT1A1 UGT1A6 UGT1A9 ULBP1 UMOD UNC93B1 USE1 USO1 USP13 USP19 UVRAG VAMP2 VAMP7 VAPA VAPB VCP VCPIP1 VDAC1 VEGFA VIM VKORC1 VMA12 VMA21 VMA22 VMP1 VPS13A VPS13C VPS33A WDR83OS WFS1 WHAMM WLS XBP1 XK XXYLT1 YIF1A YIF1B YIPF4 YIPF5 YIPF7 YKT6 YOD1 ZC3H12A ZDHHC11 ZDHHC16 ZDHHC2 ZDHHC20 ZDHHC4 ZDHHC6 ZFAND2B ZFYVE1 ZFYVE27 ZMPSTE24 ZNRF4 ZW10
Column: Table_1.xls-ERRG-Supplementary_Table_1
Caption: GSE65682, GSE54514, and GSE95233. The ERRGs were acquired from the GeneCards database (https://www.genecards.org/) ( **Supplementary Table 1**)  Click here for additional data file

Paper: PMC10280294
